Paper: PMC10759356
Source: Rummagene, which extracts columns of genes from supplementary tables. Genes are given as human symbols even where the study used another organism, and not in the table's order.

Column: 13073_2023_1267_MOESM2_ESM.xlsx-S2_Highly_variable_genes-A1CF
Caption: In this study, we collected fresh tissues of 4 normal pituitary samples and **2**  Additional file 2: Table S1. Sample information. Table S2. Highly variable genes used for clustering and visualizations. Table S3. Differentially expressed genes of each cluster in PitNETs. Table S4. Primers for qRT-PCR and sequences of siRNAs
Genes (1817): H1-10 CGA IL1R1 C1orf162 SKAP2 MGST1 FCN1 ADRA2A CTSG MAFB KRT81 MYBL2 EVPLL HPCAL1 TXNIP CCL15 STMN1 H2AC25 CYP3A4 GFAP IGFBP7 ADH1C NPM1 SMC4 RAC2 ALDH1A1 GH1 CDKN1A GNAS BIRC5 ATP1B3 ADGRL4 NPTX1 KLK11 RCN1 EDN1 CCL26 RAB13 ZEB2 TRIM31 COXFA4L2 MPZL2 S100A1 TUBB PIGR ACVRL1 FTL ADM PRDM1 POC1A ARHGEF39 WEE1 CCL4 XCL1 FN1 KIAA0040 LST1 HSPA2 CRABP2 CCNB2 CEP85 CPA3 CIMIP2B LDLRAD1 NFATC4 UNCX CST1 PCDH17 FKBP10 HSPA5 KIFC1 ST6GALNAC1 NUPR1 MYH11 SST MT-ND2 LILRB5 MUC5B ZMYND10 CD79A CDKN1C NDRG1 POMC MMP10 LGALS9 NMB THEMIS2 TUBA3E CD3G PRLH SAMD9 CDCA7 SPRR2D SELENBP1 PDE1C KPNA2 CHMP2B CXCL3 C2CD4B ITM2A CCK CD5L C1QC RPL7A APOE TINAGL1 CTSH FBXO32 CAPS PABPC1 C1GALT1C1 TPPP3 MT1H RAMP3 CYP26A1 PLTP CEL DERL3 ELF3 MXD3 RAB3A CCL14 FGFBP2 DNAJC12 CD34 BHLHE40 RACK1 BLMH LHX2 RHCG CHI3L1 FCER1A EEIG1 SPP1 TM4SF1 GASK1B IGSF1 FILIP1L ZBTB38 ARL6IP1 JAML SSR3 HSPB1 IL2RA DYNLRB2 CXCL12 ANKRD1 CITED2 IFI30 CENPA CD69 CD93 GNG11 LRATD1 SH3GLB2 TBX2 HCLS1 CD177 KCNK17 GLIPR1 CYTL1 MARCKS VWA1 IL7R SHISA3 SYT4 CHI3L2 NAT16 PLEKHB1 RGCC GGT5 ALAS1 GJA5 HES6 SCG2 CENPU SCGB1D1 LGALS4 RAMP2 GJB1 TMEM233 MZB1 FADS1 PCLAF MAFF LGMN GNAL IFI44L EGR4 CDKN2A FLNA CALR ARID5B RPL18A MB INO80E DUSP14 ITGA1 RCVRN ZNF331 CYBB C3 CFAP95 SLC18A2 CSNK1A1L TPM4 MT1F INHBA BAG3 OLFML3 SLN THEMIS H3C8 SPSB1 IER3 CSF2RA ADAMTS1 TMSB15A FAM3B NDN WDR38 HTRA1 TNS4 GNB3 HRCT1 C6orf15 NAP1L5 GDF15 RASD1 CATSPERD RHOB CAV1 DDR2 CRISPLD2 TSPAN1 SCRG1 UPK3B HOATZ LCN15 APOLD1 CTSZ PAX1 SOSTDC1 DMBT1 DHRS2 CLEC7A FGL2 LMO2 HBB LIPA APOBEC3A RHOV CKS1B SPRR2A CD7 CCL2 ARPC1B BIRC7 CCDC17 FGF16 GYPA COXFA4L3 CD74 EVA1B OIP5 EFNA1 ANGPT2 BTG1 OAS1 SCGB3A1 NEK2 FNDC9 TAGLN2 GMFG H1-5 TM4SF4 RPL24 ASPN CAVIN2 KLF6 RCAN1 HTATSF1 S100A11 PODXL EPAS1 OLFML2A HSPA1A HPGDS NES CLGN NOTCH3 SCGB2A1 IQGAP2 CD207 NR4A1 RAB3B SYCE2 CYBA TNNI3 RPS4Y1 CEACAM6 HEG1 B4GALT1 LITAF TNFRSF18 MS4A2 IL10 FABP4 FBLN5 VDAC1 WWTR1 GADD45B CXCL1 PMP22 APOC1 VCX3A LY9 ITGB2 CARD16 PTPRC HLA-DPB1 AQP5 CLPS FOXS1 UBD CITED1 EFHD1 MSMB CD163 FCGBP PFKFB2 KLK1 ZNF292 CDKN3 GJA1 ICAM2 APLNR MYBPHL VMO1 PYCARD KDM6B LHB LGI4 LRRC26 LMNA CCNO TUBA4A AKR1C2 IFNG ITLN1 MINDY3 TDRD9 PTPRB AMY2A CENPN ARHGAP15 NAMPT ECSCR S100A12 CD3D FAM89A TNNI1 MEGF6 CA6 FDCSP SKA1 TPSAB1 PLIN2 COX6A2 TMC8 SGO1 TFF2 ADTRP PLEKHA5 CES1 CEACAM5 PTGDS TRIM47 CREM TRIB1 TUBA4B GPC3 PLAT IL1B LCP1 TMED3 SMCO3 SEC14L3 NEFM PYCR1 AURKA SMIM36 IFI35 SLC2A1 SAA4 CH25H RUMY3 TCL1A UCN ADAP2 FPR2 RUMY4 JUN NHERF2 CTSS CENPW TACSTD2 MGP MAGEB6 PDGFRB HOXB5 AHSP FOLR1 SRGN KCTD12 DEPDC1 CRH CLIC3 IRF8 RGS4 SAT1 PEBP1 HJURP FAM24B SLC34A2 KLRC1 C16orf89 TGM2 SERPINB3 IFI44 LYPD1 TMEM119 IL17B H1-4 RPL8 COL1A2 FCGR1A PECAM1 PKIB FST CCDC170 INSIG1 GPR15LG IDI1 RCN3 TNFRSF13B KIF14 NFKBIA GJA4 BTG2 KDELR3 PNMT KIR2DL4 UBE2S CA4 TM4SF18 CA2 TUBB2B TIMP3 CD68 PLK1 KCNK1 SCNN1B TPGS1 NENF ANXA11 CCN1 CCDC78 PPM1L HBM XCL2 LAPTM5 PERP MALL RETN HS3ST1 HMOX1 SOX4 FAM110C UCMA CCNB1 ASPA FLT1 NOD2 SPATS2L UBB HLA-DPA1 CD84 ADIRF S100A16 PEG10 RPS28 TUBA1B ARHGEF15 PHLDB2 TMEM204 VENTX PDIA2 DCLK1 CNN3 IRF4 SIGLEC14 VCAN WFDC6 PLAAT4 ATAD2 CDC45 DLX2 BGN SERPINB1 RPS18 CXCR6 ANXA1 NTS EHD4 CCL21 IL37 SERINC2 PHACTR3 LTF AGR3 SFN PLAC8 VSIG4 LPAR6 BMP3 FFAR3 GSN C1QTNF4 ENG SLC40A1 TFF1 ALKAL2 HNF1A RNASET2 CD24 UBE2C PTH NCALD CRIP1 ALOX15 MICB CTAG2 BPIFB2 RFPL4A CSF1R HOXB9 SFRP4 GYPC LY6E CHST6 CENPF PENK KCNJ8 DBI TRIB3 C3AR1 FAM107A FAM111B CFAP276 ZNF396 TSPAN8 SPRY1 MMRN2 ACP3 NFKBIZ TAGLN HCK NOS2 NRARP CD2 GZMB SOX11 HLA-DMA PLP1 COL15A1 BST2 PLIN5 C1QA IFITM3 B2M EMP3 SYT1 LMO4 CLU DNAH11 THBD ADH1A RND1 FAM216B ELSPBP1 CD3E MT1A IL32 TFF3 KNL1 CD83 LDLRAD4 AR GRAMD2A DHRS9 FYB1 DPEP3 PCP4L1 PTGS2 REG4 NDC80 SERPINF1 CXCL5 NECAB1 CKAP2L ANGPTL4 A2M GMNC ERP27 SPARC MAL CENPM TNFSF18 CDK1 SYT5 IFIT3 TUBA3D CKS2 ACSS3 GNG3 BIK NPW PMP2 CLDN5 PKP2 BLK BPIFA2 CIMAP1B SLC19A2 ATF5 IFI27 SYNJ2 STX11 CYP2F1 TFG ROBO4 GJB7 CALCRL ODAM CCR7 PSMB6 F2RL3 GZMK CDC37 RPS10 SHMT2 F13A1 NICOL1 FABP5 IL13RA2 IFNB1 MYOC PZP GALNT14 CMIP SFRP1 PCSK1N EVI2A FXYD4 PLD4 S100A14 DNPH1 NR2F1 SAA2 PHGR1 RACGAP1 CNTN2 GPNMB KLF9 IL11 EIF5A CEMIP2 MS4A6A GPX3 CYCS ISG15 DUOXA2 RABAC1 IRX6 IMPDH2 RPL26 CST2 OLR1 EVI2B MINDY4B DUSP2 GABRP STOML3 IFIT1 LBH HLA-DRA G0S2 PDPN GOLGA6L2 OMG OASL MRPL24 HMGB2 TGIF1 PDIA4 CHST1 PRSS1 SCGN CNKSR3 SYT8 FCGRT HEYL APOD GLYATL2 CYTIP KRT4 AKR1C1 PRSS22 RDM1 KNSTRN BSPRY MYL9 PNOC COL9A3 HBA2 CFAP126 MTHFD2 EEF1A2 SLC26A2 TROAP KLF4 TF APOBEC2 TMEM176B EFEMP1 IDH1 CSH1 ANKUB1 PDE6H C2CD4A ITM2C TPSB2 SPINT3 CYP1B1 SPRR1B IL1A CXCL8 TNFAIP3 KIF23 DNASE1L3 SRSF7 SELENOP GOLIM4 ENTREP1 KRT10 SEMA3G VAMP5 TRDN CCL20 CAMK2N1 THSD7A JUNB GAPDH CENPK TK1 FCER1G TNNT3 CD8B SLC6A7 MS4A7 REG1A SOD3 PRLHR CASQ2 FHL2 FABP7 TNFSF13B CCR2 VGLL1 LIMS2 STATH TPM2 HIGD1B AP2A1 KLF10 PAQR9 PLVAP SERPINH1 ANKRD34B QPCT TACC3 SPARCL1 KRT86 SPRR3 TSPAN12 HLA-DQB1 ARF1 TSHB SPINK4 HAVCR2 TNFRSF1B LHX3 DYDC2 CSTA POU1F1 MYL1 PHLDA2 CALCB ALDH3A1 GJD2 EHD2 ZNF165 AQP9 CFAP184 PIM3 EGR2 GPR183 HLA-F DCN MMP7 LGALS1 UBE2M JMJD1C TCF21 HTN3 MYCT1 ASCL1 GBP1 CD37 TNFSF14 IMPA2 S100P SYCP1 XIRP1 AURKB GAGE12H MNX1 PTMS SPC25 CSN2 FAM107B LAMC2 FBP2 NHERF1 ABCA4 MUC15 F3 CD320 FXYD3 HLA-G NME1 DEFB1 ISCA1 TLE4 IGSF6 ELL2 SACK1F HAMP NR4A2 CFD DAB2 WFDC2 MPEG1 TASL HSPG2 MCEMP1 PTPRN KRT5 MYH6 METRNL GULP1 CCL4L2 CAVIN1 ENO3 TENT5A TMSB4X RGS2 FBP1 MT1M CPA4 FCGR3A PSAP GATA2 ITPKA KLF2 SCGB2A2 MT2A SERTAD1 FCN3 RAB32 S100A10 IGFBP2 ECEL1 STMN4 CXCL13 CARTPT IL20 CIMAP3 ZFP36 TYMP VWF DIAPH2 CLDN7 SEMA3B NELL2 DEFA6 TIMP4 CLDN18 BCL2A1 PLA2G2D SLC25A25 SOX18 PBXIP1 IGFBP6 CCNA1 MT1E SSC5D AKR1C3 RASEF PTMA HLA-E RPGR ARHGAP11A STAT1 PDLIM3 GAL3ST4 TCHH PELI1 LYPD2 CDC20 PCSK1 MDK FAM53A TMEM238L IFIT2 GPR65 NEFL IGFBP3 HS3ST6 TAF10 SELPLG TSC22D3 ALAS2 CALD1 DUSP1 PRDX4 HOXA7 DAPL1 CRYAB PPP1R2C MNDA ISLR LAMA4 TOP2A IFITM2 PDZK1IP1 ABHD5 PBK H4C3 SNAI1 LILRB4 JAKMIP1 CRYGD CCL8 KRT19 PTGER4 FXYD1 PTCRA GLUL CLEC3B LY96 ESAM MARCKSL1 ART3 GPR6 SOCS3 CCN2 KCNE4 TSPAN18 FLG2 IGFBP4 SLC1A6 ULBP1 ZNF90 SULT1E1 SLC14A1 MT3 COTL1 CDH17 GLRX5 LDHA CPXM2 MUC16 DEPP1 CCL3L1 ZBED2 PKMYT1 ANO1 H2AC8 HES4 ABI3 TMIGD3 NPY BCAT1 PLAUR PPP1R15A MCAM CD209 C5orf46 CLEC2B SH2D1A CPLX3 TREM2 PLEK NR0B1 LTB H2BC9 GHRH LSP1 NUCKS1 TPX2 PPA1 FAM167B RNASE1 MAGEA3 VSIR HBG1 SNTN PVALB FAM81B HMMR CLNK PRKG1 TIMP1 ERRFI1 RPSA SYT6 ACKR1 ATP5F1D AREG CALCA HOXA5 PRL LCN2 ASS1 CXCL9 GPX2 CXCL10 RBBP8NL MEI1 FOXA2 GPR34 FOLR2 SLCO2A1 ADAM28 RERG CLEC10A ANTKMT RIIAD1 HBD PDLIM2 TTN TAC3 EEF2 MAGEA1 HLA-DRB5 AKAP12 DDX3Y NUCB2 MAF GJB3 ISG20 PTPRE MAD2L1 CLIC1 IDO1 TBXA2R KIF22 HOXA9 HAND2 CP NRN1 ZNF556 TMC5 KRT18 SELL RRM2 HSPA1B OSR2 CRABP1 KRT7 MBD2 CD86 HSP90B1 ADAMDEC1 LPL NEUROD1 ASNS SV2C CALB1 TMEM158 LHX1 H2BC11 TNFRSF12A ERO1B EEF1B2 BPIFB1 CD1C ZFP36L1 CD81 CDK2AP2 PSMB8 CHGB CXCL2 MKI67 MRGPRF CFAP73 SNTB2 JUND ANXA2 LPAR5 CLDN4 SCN1B TUBB2A DEFB126 PAPPA2 HEMGN POSTN GAP43 EFNB2 FMO2 MFGE8 CDH19 NPDC1 DDIT3 PDK4 CD52 LYVE1 CST7 RPL10A PCK1 EPPIN ABCA13 LEFTY2 SPI1 KCNMA1 GBP4 CDHR4 CLSPN HSPA6 ABRA CTSV FBLN2 SLC35G1 RBP7 GCLM KLRB1 HEPN1 CBLN1 TCIM SLC37A2 CAVIN3 ALDH2 SLPI MYOCD ASB4 SERPINI1 CSHL1 RPS6 HES1 TRIM54 ACTA2 RGS10 SLC25A47 PAGE2 LDLR IL24 GAREM1 SERTM1 GIMAP7 CPE CD53 PI3 EMP1 TMEM88 RSPO3 PRSS3 SACK1D RPL12 FABP6 C2orf80 TMPRSS11E SDS DLGAP5 YIPF2 SOX2 IL6R SERPINE2 GPHA2 LY86 SELENOS ASF1B PLAC9 COL1A1 CD63 SLC10A4 MYLK MAGEC2 AHNAK PAGE2B GABRD MIDN DDIT4L CEBPD RAMP1 GIMAP4 AIF1 ZNF667 FPR1 EID3 HOXB2 ITGA2 RYBP THBS2 SORCS2 H2BC21 COX4I2 OSM PLPP5 SERPING1 BTLA NGB LY6H CX3CR1 LGALS2 PLP2 COL9A2 MANF CCND1 TNC S100A9 CD48 EGR3 TAC4 SOX10 TMEM213 ANO3 BPIFA1 TSPO LAIR1 MS4A4A CLEC1A MAFA TGFBI EREG SBSN PAGE5 NFKB1 FGFBP1 AQP3 CTSD ACTG2 TNS1 SDC4 EPHX1 SERPINA1 MPZ NPPC C1S SERPINA5 BRS3 ESCO2 FXYD6 MORN5 CAPN13 CUTA GZMA THY1 SCGB1C2 KRT23 MGARP CEBPB AXL GZMH EHF MUC6 AANAT RAC1 METRN HOXB7 IRF1 ETS2 PLPP2 BNIP3 CTSW HBEGF PIP BAG1 CYP24A1 ID1 FSHB UCP2 NNMT TGFBR2 FRG2C TMPRSS11F DEPDC1B PDLIM1 HOXA10 MS4A1 SQSTM1 IL1RN FBN2 GATA3 DDX39A CXCR4 TPH1 ARHGDIB EIF4A3 TNF PRSS2 NLRP1 B3GNT5 RARRES2 LGALS14 SIRAL2 CCL3 RGS1 SSR2 LIF EIF3G CCL18 NR4A3 ID3 MUC5AC IHH ARL4D PEBP4 KRT16 STEAP4 THBS1 GYPB TMSB10 PGM2L1 KLK12 TMEM61 NCOR2 CLEC9A PRSS23 GADD45G CD36 COL6A2 S1PR3 FGF7 OTOS TUBA1C CHAC1 UBE2T HLA-DMB MT1X NUSAP1 CELF3 TFPI2 EZR RPS2 CSRP1 TNNC1 LYL1 WNT7B MSR1 EGFL7 JCHAIN NR1D1 FCRL5 APOL4 IFI6 IGFBP5 BCR TNFSF10 C6orf141 CD44 MYC SNCG PLK2 STAB1 MAGEA6 AQP1 HBA1 IL33R LUM NEU4 ABCC9 KRT17 MIA FSCN1 NKAPL TYROBP CXCL17 CA12 IFITM1 NBL1 ARL4A DUSP4 MRC1 CD9 REN CEP55 LY6D TFCP2L1 RNASE6 PPP1R1B MMP12 VGF GAL PCSK2 C1orf115 RGS5 SAA1 SCGB1D2 TREM1 TTYH1 MT1G TSPAN13 STC1 TMEM176A SSTR2 NQO1 ZFP36L2 COL6A3 LCP2 NPAS4 OTUD1 LYZ GIMAP1 ICAM1 TMEM205 RLBP1 TYMS DEFB119 PITX1 C1QB FRMD1 TLCD3B CD82 HOMER1 ALPL NCR3 ASPDH CD79B R3HDM2 SOD2 CD55 C19orf33 INSR S100A6 ADCYAP1 MSMP LCK PMAIP1 RAB31 RPL4 ESM1 RPS20 DIO2 CNIH2 CCNA2 SERPINB2 PTTG1 ODAD3 LRRC75A SIGLEC1 TOMM20 PRF1 BUB1 LGALS3 CCR1 KCNJ16 INHBE HLA-DQA1 FBXO33 PTN HEPACAM2 ANGPT1 CLXN FXYD5 COL18A1 CSRP2 CXCL16 STXBP2 ANKRD30B EMCN CD163L1 HERC5 SERPINA6 PDE10A COL3A1 FBXO2 IGF1 P2RY13 CLDN10 LDB2 PLOD2 KHDRBS3 WARS1 HLA-DRB1 PGAP1 SOCS2 RBP4 NFIB ACP5 CDA KCNK5 NMU NELL1 ARL5B CCL5 SUN3 TAGAP GPR42 ETV7 CD80 ARG2 OLFM1 KIR3DL2 SLC9A1 COL4A1 DUSP5 EIF4EBP1 FCGR2B FLT3 MND1 SRM SGK1 RBFOX1 ECM1 BIRC3 SMIM22 IGFBP1 SRPRB EFEMP2 SLC6A14 DNAJB1 RPL35A LILRA4 OCIAD2 ZC3HAV1 IGLL5 SERPINE1 CCL22 VMP1 CFHR1 PSMB9 CYP2A13 CST4 MSLN FFAR1 SELE STMN2 H1-2 PSTPIP1 ASPM TAC1 KRTAP3-1 ENPP2 ATF3 GTSE1 CIMIP1 RPLP0 DKK3 PLAU ADGRF5 ITGAX HOXB6 FRZB PTP4A1 AZGP1 MUC4 RAD51AP2 PPP1R14A SOCS1 NUF2 GEM CXCL6 TAP1 SPRR2F CYP2B6 CDKN2D NNAT KRT6B JTB VIM IL6 GLDN PGF BPIFB4 TTR CPVL ID2 F11 RGS16 GPRC5A SIX6 CXXC5 PRKCZ COL4A2 SURF4 F12 RPL22L1 LRRC10B PRG4 ROPN1L AK5 ARPP21 TSPAN7 HSD17B7 TMEM190 CAMP RASSF9 ALOX5AP RPL30 RARRES1 HLA-A PTPN7 PSMD4 INHBB MEP1A DLL4 PCOLCE2 HP PLD3 HLA-DQB2 CXCL11 UGT2B7 BBOX1 PRC1 DAW1 MX1 FSTL3 TPBG ASB2 CD248 NPTX2 GAS6 TPT1 FOXM1 MAP3K8 CD59 C11orf97 THRB SCGB1A1 COPB2 PPDPFL SPMIP6 BRI3 GALNT8 TUBB4B COCH KIF20A DHCR24 RSAD2 NLRP3 ANPEP H3-3A SLAMF7 PTGS1 TUBA1A AGT ARL14 ANKRD37 COBL CD300A SERPINB11 DLK1 ADORA3 BAALC CHCHD10 CORO1A IER2 JPT1 XIRP2 SBNO2 XCR1 LRRC32 CYP4B1 ERICH1 PLEKHO1 RFPL3 DTL LAIR2 CD1E S100A8 GAD1 TIPE1 CAV2 HCAR3 KRT6A MRLN MLLT11 TNFRSF4 PON3 CDCA5 VCX ZNF620 PIMREG FAM20C CHGA NUAK1 USH1C TMEM31 HLA-C DUSP6 GSTA1 CCL19 ARC DIPK2B GBP2 HBG2 KRT13 MUC1 CA1 NFIL3 CDC42EP5 SLCO2B1 PSCA NRIP1 CETP ARHGAP36 RBM47 PSAT1 S100B GNLY PPP1R27 H2AC6 CD99 ATP6V0A4 SPINK1 TIGIT PPIF RNF19A ALDH1A3 MMP2 CLEC14A VCX3B ZNF683 CFH FAM3D CD1B PMCH DDIT4 CDH5 MARCO ECRG4 CKB PHLPP2 ANKS1B HMGB3 KDR IL12B RRAD YPEL5 C11orf96 BTN3A2 NRGN VTN CD14 AGR2 MIDEAS CALB2 CDCA3 CTLA4 LGALS9C WDFY4 PCDH9 GLRX FKBP11 ADH7 SOX17 ARL4C PTAFR PON1 TNFAIP6 AKR1B10 VCAM1 CDCA8 DTHD1 GGH KLF5 CXCL14 CLDN1 CNMD PDE4D CNN1 SH3YL1 CST6 EDNRB SPIB BHLHE41 NAB2 S100A2 GHRHR HLA-B S100A4 NKG7 CASP5 HLA-DQA2 ACTA1 SOX9 FOSB RND3 ILF2 GAGE1 DKK1 CALY ZWINT CAMTA2 H4C5

Column: 13073_2023_1267_MOESM2_ESM.xlsx-S3_differentially_expressed_gen-gene
Genes (986): FCER1G KCNK1 MX1 FSCN1 ARL5B NUPR1 DIAPH2 IL6R ALDH3A1 NKAPL GPX2 ARL4A DHRS2 CYBB EMCN HLA-DMA C6orf15 GADD45G TPM2 GULP1 NEFL UBE2T EEF1A2 IGSF6 SAMD9 RPL30 ARHGAP11A SERPINE2 XCL2 PLEK ECSCR SLCO2A1 AKR1B10 ZNF165 THY1 PGF GAL3ST4 CLEC2B ALPL ADAP2 RBP7 H2AC8 CCL15 CTSS CD8B FABP6 SERPING1 OMG EIF3G ADAM28 RPL7A LST1 CEL ZFP36L1 GJA4 IFITM3 SGO1 PNMT MND1 KIAA0040 FAM81B HEPACAM2 FABP7 NDC80 SERPINA1 INHBB P2RY13 MYLK FOXM1 SCRG1 NRN1 KCNE4 MAF PELI1 LY96 HLA-DQA1 PTPRB LITAF CLDN1 CXCL12 BAG3 RPS28 SERPINB3 CALB1 TYROBP NFKB1 CRABP2 RND1 CYTIP ALDH1A3 SIRAL2 NUSAP1 EMP3 COX6A2 PRF1 TFG CFH COL1A2 LDLR MMRN2 KLRB1 FBXO33 POU1F1 AKR1C3 PDLIM1 DNASE1L3 ADGRF5 COXFA4L3 ELF3 OTUD1 WARS1 ISCA1 HS3ST1 BSPRY SOX17 EGR3 MANF PCK1 TFPI2 CDKN1C IFIT3 EDNRB TREM2 FBP1 SPC25 UNCX RNASE1 CYP4B1 ADGRL4 ARL4D EVI2A PRDM1 TMSB15A IGFBP4 CXCL13 SNCG LAPTM5 PON3 TNFRSF18 SHMT2 PFKFB2 ADCYAP1 AGR3 MYH6 WEE1 NEFM F12 PTPRC TMEM176B RGS4 SMC4 SOD2 MARCKSL1 ERICH1 ACTA2 CTSW CD2 DDX3Y SURF4 COX4I2 S100A16 HLA-B HP TIMP3 PENK CD3D ADORA3 C16orf89 HLA-G HLA-C ZMYND10 ZBTB38 LDB2 BTN3A2 AURKB RAB13 TUBA4A CST6 CD93 C1QC CNIH2 TINAGL1 NEUROD1 SYT1 NES S100A10 CD69 HSD17B7 SPP1 EGFL7 RACGAP1 SNTB2 TOMM20 TXNIP CENPW GLIPR1 KLF5 CYBA FNDC9 LIMS2 SGK1 NR4A3 PTMS TMC5 SOX18 TTYH1 RGS10 EFNA1 PDE4D ANKUB1 BGN MSR1 MSMB CLEC7A CXCL1 VSIR CCL3L1 KCNMA1 CAV1 GGH SRM SLCO2B1 HLA-DQA2 DUSP5 RAMP1 TK1 INO80E AP2A1 TMEM88 TNNC1 BPIFB1 IFI44L GPHA2 PHACTR3 DUSP4 CENPN TUBA1C ICAM1 PSMB9 HTATSF1 ANKRD37 FILIP1L CD55 TNFRSF4 CENPF CCK MAFB TCIM DHCR24 ADM TAGLN2 RABAC1 C3AR1 TAC4 METRNL PLIN2 UBE2M ENO3 CLDN7 CTSZ MUC5B PRSS23 AKR1C2 HOMER1 EHD4 CLEC3B VWF COTL1 CCL3 PYCR1 PITX1 PCSK1 TSPAN13 RND3 H1-10 PBK CFAP184 ABCA13 CD34 MORN5 GPR34 SST TM4SF1 S100B KNSTRN C11orf97 FLNA AQP3 CD48 PTPRN CSF1R LPAR6 CEBPB FAM216B NAB2 ALOX15 ILF2 TGIF1 POC1A CDK1 CD79B C1QB PRC1 LILRB4 CAVIN1 GATA3 LCP2 CCL5 DUSP2 CRABP1 NRGN TRDN MXD3 BCAT1 F3 FBXO32 LGMN LRRC32 VTN CFAP126 NCOR2 HLA-DRB1 RPL22L1 PSAT1 KRT23 TM4SF18 PPIF GNAL CD53 GNLY CD44 RSAD2 TTR TNNI3 SAA2 CLSPN PMP22 CENPU ITM2C LYPD2 AK5 CXCL2 PCLAF TPX2 GNG11 CD300A ANGPT2 RBM47 TNFSF10 EVA1B LYZ GPR65 PBXIP1 ERO1B EHD2 ANGPT1 EFNB2 PMAIP1 BNIP3 FXYD5 RGCC SPATS2L CRYAB PLAT CES1 IGFBP6 DDX39A FYB1 KRT19 FLT1 CD3G PRL OASL FHL2 TAF10 AIF1 SSR3 BAG1 ZEB2 AREG ITGB2 ZBED2 KRT18 ADAMTS1 CARD16 SRPRB SAA1 MGST1 CDK2AP2 NPM1 PLAUR FBLN2 SERPINH1 LTF PSMB8 HMOX1 INHBE PHLDB2 B2M CCNB2 RRM2 PLTP MKI67 PTTG1 FXYD1 RPL24 SLC10A4 IFI30 CCL4L2 MYCT1 CXCL8 CCDC170 TMEM190 MUC1 C19orf33 BBOX1 IGF1 S100A1 CENPK THBS2 NQO1 CX3CR1 TRIB3 CALCRL KCTD12 FAM20C ALAS1 CTSH PDE6H TIGIT CXXC5 IMPDH2 ADH1A GATA2 TTN CCNA1 LYPD1 RAB3A IL1B FGL2 ASB4 CDHR4 MMP7 USH1C RAC2 ENG SELENOS NDRG1 NKG7 CLXN GBP4 IER3 SCGB1D2 LHB OLR1 MFGE8 TROAP B3GNT5 LBH GJB7 PTH TSPAN12 LY86 RRAD NME1 LAMC2 CD14 TSPAN1 TASL TGFBR2 ARHGDIB TMED3 BPIFA1 ETV7 MNX1 LHX3 SOX2 ROBO4 PIM3 SPI1 CST1 IL32 ARG2 RPL10A PLAAT4 UBE2C CD163 MS4A7 HCLS1 APOE METRN S100A2 PTPRE MUC16 CAPS VWA1 GH1 DYDC2 DAB2 IFI27 BAALC EEF1B2 CD320 RHOV NPTX2 CCNO CPLX3 EPHX1 SH2D1A C2orf80 SPARCL1 HMGB3 TAC1 HLA-DPB1 BRI3 LAMA4 ARPC1B FRG2C LCN2 ADIRF CDC20 TYMP SMIM22 HLA-DRB5 SCN1B CMIP ODAD3 NENF CIMIP1 KRT7 CARTPT CORO1A CD24 SLC2A1 CHST6 FAM110C TUBA4B MRPL24 NELL1 H2BC11 SERINC2 JAML APOL4 THRB NR1D1 PIMREG CITED2 CD52 FOLR1 ZWINT EHF SELPLG TPGS1 TAGAP MS4A4A FSHB COBL RAMP3 FOLR2 DYNLRB2 SAA4 CCDC78 A2M CAMTA2 STAB1 CEACAM6 TAGLN RNF19A RERG IGFBP7 STOML3 CD63 GABRP PTAFR RGS5 TGFBI RPS18 CYCS PLOD2 RGS1 CDKN3 PDE10A MYH11 PDGFRB HSPA6 PDLIM3 CP EDN1 COXFA4L2 NFIL3 PI3 PHLDA2 GEM EPPIN THSD7A KDELR3 SNAI1 HBEGF CRIP1 GCLM RAB32 IFITM1 KIFC1 HMMR TGM2 AKR1C1 LGALS9 NNMT MTHFD2 IGFBP3 DDR2 COPB2 ASPDH TF GJA1 GDF15 DNAJC12 ANGPTL4 HOXB6 CD82 RBFOX1 CCL4 WWTR1 PRSS22 LTB PSMD4 EFEMP1 JPT1 ZNF331 SSR2 PLVAP RPL8 MAD2L1 CPVL RACK1 AHNAK ECM1 GIMAP7 C2CD4A LMO2 SLC34A2 CDKN2A PCDH17 TDRD9 COL18A1 FST HAVCR2 TNFRSF1B CLDN5 GPR183 GNAS TFF3 EPAS1 TPM4 FPR1 CAV2 CAVIN3 CENPA ITM2A C1QA CTSV CDKN2D COL9A3 CALCB PECAM1 NOTCH3 SHISA3 CXCL16 SOX9 PRKCZ STX11 KDR CCN2 CD7 MRC1 GAREM1 NEK2 CFAP276 CIMAP1B HERC5 MBD2 NR0B1 RASEF IMPA2 TAP1 PDLIM2 LRATD1 GMFG ZNF667 ACSS3 RARRES1 OSR2 TNFAIP3 GHRH PAPPA2 CUTA TYMS SCGB3A1 VSIG4 TNS1 PIGR OLFM1 RPL18A KRT10 TMEM158 CEMIP2 KLF2 FAM53A PLD4 HOATZ GAP43 LAIR1 CD37 RPL35A ELL2 SCGB1A1 SLC6A14 ATF5 TPT1 HLA-F DCLK1 BIRC5 HLA-DMB NFIB CD3E SRGN COL4A2 NRIP1 MCAM NCALD SORCS2 NR2F1 GAS6 SNTN NGB MAP3K8 PLAC9 ASNS FAM89A RGS16 IGFBP2 ALOX5AP KLF4 CXCL3 KRT17 GIMAP4 C1orf115 DUSP14 ASCL1 CLDN4 VMP1 PPP1R14A CHST1 ABI3 LGALS3 ASPM TSPAN18 EMP1 NUF2 DKK3 FN1 CST7 PODXL ICAM2 PLK2 CFAP95 MUC15 CRISPLD2 RPSA PTGS2 OAS1 CIMAP3 RPL12 LIPA FKBP11 PLAC8 GLRX5 OTOS HSPA2 UBB GOLIM4 VIM CCN1 FCGR3A SDC4 NFKBIZ PSMB6 SELL CNTN2 MPZL2 LAIR2 FCGR1A S100A4 BCL2A1 GSTA1 CFD HLA-DRA HLA-A FGFBP2 ACP5 FAM107A ESAM CCNA2 RCN3 ESM1 TPBG HPCAL1 SPMIP6 IFI35 CDCA3 HEG1 NELL2 ARF1 C3 TMEM205 CD68 IRF8 ZNF620 CH25H BST2 MNDA CATSPERD AGT ANKS1B APOLD1 GZMH FRZB NUAK1 VGF VAMP5 IFITM2 ZFP36L2 THEMIS2 RAB31 SFN TIPE1 SBNO2 TUBB MT3 PSTPIP1 PDE1C RAMP2 HSPG2 AURKA PABPC1 RAC1 SSC5D RNASE6 EIF4EBP1 CD83 C11orf96 VCX SUN3 CLEC14A HLA-DPA1 ACVRL1 CD86 PYCARD GBP1 CHMP2B RPS10 PSCA FKBP10 HIGD1B CREM CPXM2 HAMP DLL4 GYPC ASS1 THBD MPEG1 SPSB1 LCK CHI3L1 COL6A2 TOP2A TLE4 PAQR9 NBL1 CCL2 AXL CD74 HSPA1A TMEM213 RYBP ALKAL2 HPGDS EVI2B CXCR4 SELENBP1 PLEKHO1 RPLP0 CNKSR3 CDCA8 LCP1 HCK SERTM1 SLC19A2 C1orf162 TMEM233 COL4A1 FAM167B CD84 SPRY1 GTSE1 ANTKMT MYL9 TACC3 TSPAN8 SOCS1 RPS6 PTPN7 PPP1R1B NHERF1 SYNJ2 ZC3HAV1 HES6 CENPM APOC1 PRKG1 ASF1B CCNB1 FCN3 MAFF SKAP2 ANXA11 CIMIP2B GZMB RIIAD1 PTGER4 TMEM204 TACSTD2 DEFB119 MGP CEP85 B4GALT1 KHDRBS3 PDK4 CLDN10 ANXA1 CBLN1 S100A9 IQGAP2 WDR38 SLPI DUSP6 GZMA MIA GASK1B CSF2RA CLIC3 MYBPHL AQP1 OLFML3 CXCL17 DEFB1 UCP2 CAVIN2 GIMAP1 NHERF2 TNFSF13B C1GALT1C1 GALNT8 LSP1 CDH5 COCH GBP2 ARL4C PLPP2 CPE ROPN1L NPDC1 ZNF556 TMEM176A ATAD2 MUC4 AGR2 HES1 FXYD3 CCDC17 TENT5A LDLRAD1 STC1 MS4A6A IL6
